Paper: PMC10641389
Gene lists read by software from the paper's tables and supplementary files (Rummagene). Names were converted to human gene symbols, whatever the organism studied; row order is not kept.

Column: fcell-11-1286280.nxml--Gene
Caption: MC1 BMSCs. Bulk RNA sequencing revealed 12 significantly differentially expressed genes (FDR < 0.25) (**Table 3**)  Significant dysregulated proteins (FDR < 0.25) identified by bulk RNA sequencing of co-cultured SH-SY5Y cellsSEMA3ARGPD5CEMIP2SERF1ATFPI2FAM156BENSG00000256349GNG11FAM156AASDURFLGR5UPK3BL1CORO7-PAM16ELK3
Genes (11): NTRK2, TUBB3, NTRK1, NES, NTRK3, LAMB1, BDNF, NGFR, HPRT1, NEUROD1, NGF

Column: fcell-11-1286280.nxml--Gene_name
Genes (13): ELK3, UPK3BL1, FAM156A, FAM156B, RGPD5, CEMIP2, CORO7-PAM16, LGR5, TFPI2, GNG11, SERF1A, SEMA3A, ASDURF

Column: Table1.DOCX-0-Unnamed_0
Caption: Click here for additional data file
Genes (11): LIF, MMP3, GDNF, TIMP1, VEGFA, MMP2, BDNF, IL6, CRP, CNTF, CCL17
